Paper: PMC11964447
Gene lists read by software from the paper's tables and supplementary files (Rummagene). Names were converted to human gene symbols, whatever the organism studied; row order is not kept.

Column: elife-92536-supp1.xlsx-Supplemental_File_1-Family
Genes (137): NEK5, ROCK2, DMPK, SRPK3, NEK1, TNIK, GRK3, PIM1, TNK1, DYRK4, CDC42BPA, MAP3K10, GRK2, MAP3K21, MYO3B, TESK2, CAMK2B, SIK3, PIM3, CLK1, CDC7, MKNK1, STK16, GRK6, RIPK3, CDKL4, PKMYT1, RPS6KB1, SBK2, MAP3K11, HIPK2, TSSK3, HIPK3, DYRK1B, SLK, CLK4, PIM2, MYO3A, CDC42BPG, BRSK1, CAMK4, LMTK1, PKDCC, GRK7, SBK3, MAP3K12, LMTK3, MAK, ACVR2A, CDK9, CLK3, BMP2K, CAMK1D, RSKR, NEK4, MAP2K7, SIK1, NRK, CILK1, GRK5, CAMK1G, IKBKB, CAMK1, MAP3K7, AURKC, STK38L, MAPKAPK3, PDPK1, STK35, PLK4, GSK3A, GRK4, STK11, TAOK2, TSSK1B, CDKL2, WNK3, SGK2, MELK, RPS6KB2, MAPKAPK2, MAP2K4, NEK8, CDK10, NEK11, CAMK2A, BRSK2, CLK2, NEK7, NEK6, CDKL3, AURKB, SIK2, MOK, AAK1, UHMK1, ROCK1, MKNK2, GRK1, SRPK2, PHKG2, GSK3B, SGK1, NEK9, SNRK, MAP4K4, STK17A, CAMK2D, ANKK1, BMPR2, PDIK1L, MAP3K13, SBK1, IRAK1, TAOK1, TESK1, GAK, HIPK1, MINK1, TSSK2, EIF2AK1, TBK1, PHKG1, PINK1, TTBK1, MAP3K9, ACVR2B, CDC42BPB, CDKL1, RIPK4, MAPKAPK5, TAOK3, VRK2, DYRK1A, WEE2, CHUK, CDK6
